Paper: PMC9492672 (part 8 of 35)
Gene lists read by software from the paper's tables and supplementary files (Rummagene). Names were converted to human gene symbols, whatever the organism studied; row order is not kept.

Column: 41467_2022_33140_MOESM5_ESM.xlsx-322320_3_data_set_6842449_rh6lh-OPC_PG_m3
Caption: segregation, we identified pathways that are differentially weighted in each microglia subtype using gene module**2**  Supplementary Data 2
Genes (1071): ABAT, ABCA8, ABCB10, ABCC1, ABCC4, ABCG1, ABHD12, ABI2, ABL1, ABL2, ABR, ACACA, ACACB, ACAD8, ACAP3, ACBD5, ACER2, ACOT11, ACTR3B, ADAD1, ADAM10, ADAM12, ADAM17, ADAMTS10, ADAMTS5, ADAMTS7, ADARB2, ADCY1, ADCY2, ADCY9, ADCYAP1R1, ADGRA2, ADGRB1, ADGRL1, ADIPOR2, ADORA1, ADPRM, AFAP1L2, AFDN, AFF2, AFF3, AGAP1, AGBL4, AGK, AGO1, AGO2, AGO3, AHCTF1, AHCYL2, AHI1, AIG1, AJAP1, AKAP7, AKT2, ALDH1A2, ALDH1A3, ALK, AMOTL1, AMZ1, ANAPC4, ANKFN1, ANKRD11, ANKRD13C, ANKS1A, ANO10, ANO6, AOPEP, AP1B1, APBB1IP, APBB2, APH1B, APP, AR, ARCN1, ARFGEF3, ARGLU1, ARHGAP1, ARHGAP20, ARHGAP21, ARHGAP22, ARHGAP26, ARHGAP31, ARHGAP44, ARHGEF10, ARHGEF3, ARHGEF37, ARHGEF6, ARID1A, ARIH1, ARL6, ARMCX4, ARNT2, ARSK, ASAP2, ASCC2, ASH1L, ASIC2, ATCAY, ATP10D, ATP11A, ATP11C, ATP13A4, ATP1B2, ATP2B4, ATP6V0A1, ATP8A2, ATP8B2, ATPAF2, ATPSCKMT, ATRNL1, ATRX, ATXN10, ATXN2, AXIN1, B2M, B3GAT2, BABAM2, BBX, BCL11B, BCL9, BEND7, BICD1, BICDL1, BLM, BMERB1, BMP7, BMPR2, BRSK1, BTBD10, BTBD7, BTBD9, BTN1A1, BTRC, C10orf143, C10orf90, C1orf159, C2CD3, C2orf72, C6orf89, CA8, CAAP1, CABLES1, CACHD1, CACNA1A, CACNA1B, CACNA1C, CACNA1E, CACNA2D3, CACNG4, CACNG7, CACNG8, CADM2, CAMK1D, CAMK2G, CAMKMT, CAMSAP1, CAMTA1, CAMTA2, CARMIL1, CASKIN1, CASKIN2, CASP4, CASP6, CASTOR2, CATSPER3, CBFB, CCNI2, CCSER2, CD302, CD82, CDC42BPA, CDH13, CDH4, CDH8, CDK15, CDK5RAP2, CDK8, CDKAL1, CDON, CECR2, CELF2, CENPI, CEP104, CERS4, CFDP1, CH25H, CHD9, CHGB, CHKA, CHMP6, CHRNB3, CHRNB4, CHST11, CHSY3, CIBAR2, CLCN6, CLEC16A, CLIP2, CLTCL1, CLVS2, CMIP, CMTM8, CNKSR3, CNMD, CNN3, CNNM2, CNOT12, CNPY3, COL16A1, COL23A1, COL27A1, COL4A1, COL4A2, COL5A3, COMMD1, COQ5, CORO1C, COTL1, CPD, CPEB3, CPNE2, CREB3L1, CREB5, CREM, CRIM1, CRIP3, CRTAC1, CRTC3, CSGALNACT1, CSMD2, CSNK1G1, CSPG4, CSTPP1, CTIF, CTNNBIP1, CUX1, CYTH3, DAB2, DAB2IP, DCLK1, DDAH1, DDX60, DENND2A, DENND2B, DENND5B, DERA, DESI1, DGCR8, DGKA, DGKD, DGKI, DIAPH3, DIP2B, DIP2C, DISC1, DLC1, DLGAP1, DLGAP4, DLL1, DLL3, DNMBP, DOCK1, DOCK3, DOCK7, DPF3, DPP10, DPP6, DPY19L1, DPY19L3, DSCAML1, DSEL, DTNA, DTNBP1, DUSP12, DYNC1I1, DYNC1I2, DYNC2H1, EDAR, EEF2K, EFS, EGFR, EGLN1, EIF2D, EIF4E3, ELK3, ELMOD1, ELOVL6, ELP1, EML6, EMSY, EN2, ENAH, ENKUR, ENOX1, EP400, EPAS1, EPB41L1, EPB41L4A, EPB41L5, EPHA4, EPN2, ERICH1, ESCO1, ETV5, EVA1A, EVI5, EVI5L, EVL, EXOG, EXT1, FAF1, FAF2, FAM120C, FAM135B, FAM171A1, FAM184A, FAM193A, FAM222B, FAM234B, FAM78B, FANCC, FANCI, FARP1, FARP2, FAT1, FAT3, FBN3, FBXL2, FBXO11, FBXO22, FBXO7, FEZ1, FEZ2, FGD1, FGF12, FGFR1, FGFR2, FHIT, FHOD3, FKBP10, FLOT2, FLYWCH1, FMN2, FNBP1, FNBP1L, FNDC3B, FOCAD, FOXK1, FOXN3, FSTL1, FSTL4, FUS, FZD3, G3BP1, GAB2, GABRA6, GABRB2, GABRB3, GAL3ST1, GALNS, GALNT12, GARNL3, GFOD1, GGA1, GLI2, GLTP, GNA13, GNAL, GNB4, GNG7, GNL3L, GPATCH1, GPATCH8, GPD2, GPHN, GPT2, GRAMD1B, GRB10, GREB1L, GRID1, GRIK3, GRIK4, GRIK5, GRIN2B, GRIP1, GRIP2, GRK5, GRM7, GSDMD, GSG1L, GTF2I, GTF2IRD1, GUCY1A2, HACL1, HADHA, HCLS1, HEATR6, HECTD2, HECW1, HECW2, HEMK1, HERC2, HERC4, HERPUD2, HGSNAT, HIBADH, HIP1, HK1, HMG20A, HNRNPD, HOMER1, HPCAL1, HS6ST2, HS6ST3, HSD17B11, HSD17B12, HSPA4L, HUWE1, IBTK, IGF1R, IGF2BP2, IGFBP3, IGSF21, IL1RAP, INAVA, INPP5F, INSIG1, INSR, INTS15, INTS4, INTS7, IQCJ, IQCJ-SCHIP1, IRX2, ITCH, ITFG1, ITGA8, ITPK1, ITPR1, ITSN2, JAM2, JDP2, JPH1, KALRN, KANSL2, KAT7, KATNAL1, KCNB1, KCND3, KCNH8, KCNIP1, KCNIP4, KCNK10, KCNMA1, KCNN3, KCNQ3, KCNQ5, KDM2A, KDM3A, KDM4B, KIAA0930, KIAA1549L, KIF13A, KIF13B, KIF16B, KIF1B, KIF21B, KIF3A, KIRREL3, KIZ, KLHL18, KLHL28, KMT2C, KSR1, L3MBTL4, LAMA3, LARGE1, LARP1B, LASP1, LCK, LDLR, LDLRAD3, LDLRAD4, LETM1, LETM2, LGR4, LHFPL3, LHFPL4, LHFPL6, LHPP, LIFR, LIG3, LIMCH1, LLGL1, LMCD1, LRFN2, LRIG1, LRMDA, LRP1, LRP11, LRP4, LRP6, LRRC8C, LRRFIP1, LRRK1, LTBP3, LUC7L, MAGI1, MALSU1, MAN1A2, MAP2K4, MAP2K7, MAP3K1, MAP4K3, MAPK1, MAPKAP1, MAPKBP1, MAPRE2, MAPT, MARK3, MAST2, MAST4, MATN2, MAU2, MCC, MCF2L2, MCPH1, MCTP1, MDN1, ME3, MED12L, MEF2A, MEIKIN, MFSD1, MGAT4A, MGAT5, MGAT5B, MIDEAS, MISO1, MLH3, MLLT10, MMD2, MN1, MNAT1, MOV10, MRPS6, MRTFB, MSH6, MSRB3, MTA1, MTCL2, MTFMT, MTHFD2L, MTMR10, MTMR4, MTOR, MTSS1, MTSS2, MTURN, MVB12B, MXI1, MYH10, MYLK3, MYNN, MYO18A, MYT1, N4BP2L1, NADK, NAV1, NAV2, NBEAL1, NCBP1, NDST1, NDUFA10, NEDD1, NEGR1, NEK6, NELFB, NFIC, NFKB1, NHEJ1, NHLRC2, NIPA2, NISCH, NKD1, NKTR, NKX2-8, NLK, NMBR, NMNAT2, NNAT, NOTCH1, NPAS3, NPR2, NPTN, NR6A1, NRF1, NRG2, NRG3, NRXN2, NSD1, NTRK3, NUCB1, NUDCD2, NUDT3, NUP155, NUP188, NXN, NXPH1, OLFM2, OSBPL11, OSBPL6, OSBPL9, OSGEP, OTOG, OTOR, OTP, OTUD4, OTUD5, OXSR1, P2RX7, P4HA1, PABPC5, PAFAH1B1, PAG1, PALM, PAM, PANK1, PANK3, PAPSS2, PARD3, PARG, PARM1, PARP14, PAX3, PBRM1, PCLO, PCOLCE2, PCP2, PCSK2, PCSK6, PDE10A, PDE1C, PDE6D, PDK1, PDXK, PDZD2, PDZD4, PDZRN3, PEDS1, PER3, PEX1, PGM5, PHACTR3, PHC1, PHC2, PHF2, PHF21B, PHKB, PHLPP1, PI4KA, PINX1, PITPNA, PITRM1, PIWIL2, PLCL1, PLCXD3, PLD3, PLD5, PLEC, PLEKHA6, PLEKHG1, PLOD1, PLXNA2, PLXNA4, PML, PNPLA7, PODXL2, POGK, POGZ, POLA1, PPARG, PPFIA4, PPIB, PPM1E, PPM1H, PPM1K, PPM1L, PPP1R12B, PPP1R21, PPP1R3A, PPP2R5A, PPP2R5C, PPP3CA, PPP3CC, PREX1, PRICKLE2, PRIMPOL, PRKAR1B, PRKCA, PRKCE, PRKCZ, PRKG2, PRLHR, PRMT7, PROM1, PROX1, PRR12, PRR16, PRRC2B, PRTFDC1, PRUNE2, PSD3, PSTK, PTCD3, PTGFRN, PTGR3, PTH1R, PTPN12, PTPN4, PTPN9, PTPRA, PTPRD, PTPRF, PTPRG, PTPRM, PTPRN2, PTPRS, PTPRU, PUM1, PXDC1, PYGO1, QRICH1, R3HCC1L, R3HDM1, RAB31, RAB4A, RABGAP1L, RAD51D, RAD54L2, RADIL, RAI14, RALGPS1, RAMP1, RAP1GAP, RASA2, RASAL2, RASGRP4, RAVER2, RBFOX1, RBKS, RBMS2, RCAN1, RCOR1, RERE, RERG, REV1, REV3L, REXO1, RFTN1, RGS7, RHOBTB2, RHOJ, RIMBP2, RIMKLB, RIMS2, RIN3, RIOK1, RMND5A, RMND5B, RNASEH1, RNF111, RNF115, RNF138, RNF141, RNF144A, RNF157, RNF213, RNF216, RNFT2, RORA, RPGR, RPS6KC1, RPTOR, RTN3, SAFB, SALL2, SAMD4A, SCAI, SCD5, SCN3A, SCN5A, SCN8A, SCRN1, SCYL3, SEC22B, SEH1L, SEMA4B, SENP2, SESN3, SETBP1, SETD2, SETD3, SETD4, SETD5, SEZ6L, SF3A3, SFMBT2, SFPQ, SFSWAP, SFXN5, SGCA, SGSM2, SGSM3, SH2B3, SH3PXD2B, SHC3, SHC4, SHISA6, SHROOM2, SIK2, SIPA1L3, SIX3, SKI, SLC15A4, SLC1A2, SLC1A6, SLC20A2, SLC22A23, SLC24A3, SLC27A1, SLC37A1, SLC38A1, SLC38A9, SLC39A11, SLC43A2, SLC7A10, SLC7A6, SLC8A3, SLC9A7, SLC9A8, SLC9D1, SLCO5A1, SLIT1, SLIT2, SLIT3, SLITRK6, SMAD3, SMAP2, SMARCC1, SMC5, SMC6, SMG1, SMG5, SMOC2, SMPD3, SNAP23, SND1, SNED1, SNRK, SNTB2, SNX21, SNX32, SNX4, SNX9, SORCS1, SORT1, SOX13, SPACDR, SPATS2L, SPDL1, SPECC1, SPIN1, SPIRE1, SPOCK1, SPOCK2, SPOCK3, SPRED2, SPRY4, SPSB4, SPTAN1, SPTBN1, SRD5A1, SREBF2, SRGAP3, SRPK2, SRRM3, SS18, SSBP2, ST3GAL6, ST6GAL1, ST6GALNAC3, STAG1, STARD9, STAT5B, STIM2, STK39, STOX2, STRN4, STX8, STXBP5L, SULF2, SWT1, SYBU, SYN2, SYN3, SYNE1, SYNE2, SYNJ2, SYT17, SZT2, TAB3, TACC2, TADA1, TAF4, TAFA5, TANC1, TANGO6, TAX1BP1, TBC1D16, TBC1D2, TBC1D22A, TCERG1L, TECPR2, TENT4B, TET1, TFPI, TGFB3, TGOLN2, TIAM2, TIMP3, TK2, TLE3, TLK1, TM9SF4, TMEM132C, TMEM132D, TMEM132E, TMEM178B, TMEM181, TMEM184B, TMEM192, TMEM266, TMEM38A, TMEM54, TMEM62, TMTC1, TNRC18, TP53BP1, TPCN2, TRAF3, TRAK1, TRIB2, TRIM24, TRIM41, TRIM44, TRIM62, TRIM71, TRIOBP, TRPM3, TRPM6, TSC22D3, TSEN2, TSPAN9, TTBK2, TTC39B, TTC39C, TTC7A, TTK, TTLL4, TTLL5, TULP3, TVP23A, TXNRD1, TXNRD2, U2AF2, UBAP2L, UBASH3B, UBE2D2, UBE2E2, UBE2G1, UBE2L3, UBE2V2, UBE3A, UBE3C, UBE4B, UBTD2, UBXN7, UCHL5, UHMK1, UHRF1, ULK4, UMPS, UNK, URB1, URI1, UROS, USP10, USP24, USP3, USP34, USP4, USP53, USP7, USP9X, UTRN, UTS2B, UVRAG, VAPB, VAV2, VAV3, VEGFA, VEGFD, VPS26C, VPS9D1, VSTM4, VWC2, WDR20, WDR33, WDR5, WDR59, WDTC1, WIPF2, WNK2, WRN, WSCD1, WSCD2, WWOX, XIAP, XKR4, XKR6, XPO1, XPO7, XRCC5, XYLT1, YES1, YME1L1, ZBTB16, ZBTB6, ZBTB8A, ZC3H18, ZC3HC1, ZCCHC14, ZCCHC24, ZDHHC14, ZDHHC20, ZEB1, ZFHX3, ZFP64, ZFP90, ZHX3, ZIC4, ZMAT3, ZNF181, ZNF189, ZNF224, ZNF384, ZNF395, ZNF397, ZNF41, ZNF43, ZNF438, ZNF445, ZNF536, ZNF584, ZNF609, ZNF625, ZNF654, ZNF704, ZNRF3, ZSCAN25

Column: 41467_2022_33140_MOESM5_ESM.xlsx-322320_3_data_set_6842449_rh6lh-OPC_PG_m4
Caption: segregation, we identified pathways that are differentially weighted in each microglia subtype using gene module**2**  Supplementary Data 2
Genes (648): AAGAB, ABCB7, ABHD3, ABITRAM, ABTB3, ACAD11, ACADSB, ACIN1, ACOT9, ACP3, ACTA1, ADAMTS6, ADCK1, ADGRG2, ADK, AEBP2, AFF4, AGBL5, AHCYL1, ALDH1L2, ALKBH3, ALYREF, ANAPC1, ANGPTL4, ANKHD1, ANKRD12, ANLN, ANXA1, APPBP2, ARFIP1, ARHGAP6, ARID3B, ARID4A, ARMC10, ARMC2, ARMH3, ARRB1, ARRB2, ARSB, ASB3, ASGR2, ATG13, ATMIN, ATP7B, AUNIP, AVL9, AXIN2, B4GALT5, BAZ1B, BCAT1, BCHE, BDH1, BEX5, BIN2, BLZF1, BMP2K, BRAP, BRD8, BSN, BST1, BTAF1, BTD, BTN2A1, C16orf46, C16orf89, C1orf105, C1orf54, C4orf51, C9orf85, CABIN1, CADM3, CALD1, CARD6, CARTPT, CATSPER2, CBL, CBR4, CCAR1, CCDC107, CCDC14, CCDC149, CCDC15, CCDC18, CCDC61, CCDC69, CCNH, CCNT1, CD109, CD14, CD99L2, CDC25C, CDC42BPB, CDC73, CDH11, CELF1, CEP162, CEP192, CEP290, CEPT1, CFAP210, CFAP96, CHD6, CHIC2, CHM, CIBAR1, CIRSR, CISD2, CISD3, CKAP5, CLCN3, CNIH3, COCH, COMP, COPB1, COPG2, COPS2, CPNE5, CPSF7, CRABP1, CRACDL, CRCP, CSPP1, CTDSPL, CTNNBL1, CTSC, CUL1, CUL4A, CUL5, CYC1, DACH2, DAP, DAZAP1, DBN1, DCAF1, DCAF11, DCBLD2, DCTN4, DDX39B, DENND3, DESI2, DHX29, DIPK2A, DIS3L2, DLAT, DLGAP2, DLX6, DMXL1, DNAJC1, DNAJC8, DNASE1L1, DOK5, DOP1A, DOT1L, DPH6, DPY19L2, EDEM3, EEF1AKMT2, EEFSEC, EFCAB7, EIF1, EIF3A, EIF3E, EIF4B, ELMOD2, ELP6, EMC2, EMC6, EPC1, EPYC, ERAP1, ERBB2, ERC1, ERMARD, ERRFI1, ESRRA, ETNK1, EXOC1, EZH1, FAM114A1, FAM117B, FAM120A, FAM167B, FANCL, FBXL4, FBXO33, FCHO2, FCSK, FDFT1, FERRY3, FHIP2B, FIG4, FNIP1, FOXN2, FRRS1, FRYL, FSD1L, FSTL5, FUCA1, G6PC1, GABPB2, GABRA3, GAD2, GALNT14, GAN, GAPVD1, GARRE1, GFM2, GIPC2, GLG1, GLT8D2, GMPS, GNB5, GNE, GOLGA5, GOLM2, GPATCH2L, GPR108, GPR137B, GPS1, GRIN2A, GRK3, GTF2F2, GTPBP2, GUCA1C, GYS1, H2AZ2, HADH, HAGHL, HCN3, HDAC5, HDGFL3, HDLBP, HDX, HFM1, HIBCH, HIF1A, HIPK3, HIRA, HMGN3, HOMER2, HOXC9, HPCA, HSDL1, HTR4, IARS1, ICE2, IDE, IFT52, IFT80, IL13RA1, IL16, ILF3, IMPG1, INF2, INTS10, IPMK, IQCB1, IRAK4, IRF8, ITIH5, ITPRID2, IVD, JAG1, JAM3, JMJD1C, KAT6B, KBTBD12, KCNJ6, KCTD15, KEL, KHDC4, KIAA0586, KIF3C, KLC4, KLHDC10, KLHL21, KLHL24, KLHL41, KNL1, KPNA4, LANCL2, LARP1, LARP4, LEAP2, LENG8, LMBR1, LMO7, LONRF2, LPGAT1, LRP10, LRRC2, LRRCC1, LTN1, LYST, LZTR1, MAF, MAGT1, MAN1A1, MATK, MBTPS1, MCCC1, MCM3AP, MDGA1, MEA1, MECP2, MED27, MEGF6, MEGF9, MEIS2, METTL25B, METTL8, MFSD8, MGA, MIB2, MICAL2, MIPEP, MLF1, MLXIP, MRPL17, MSL2, MSMO1, MTFR1, MTHFSD, MTMR3, MTPAP, MTRR, MTUS2, MYO6, N4BP2, NAA16, NABP1, NAGA, NAGK, NARS2, NBL1, NCOA6, NDRG4, NEK10, NELFA, NELFCD, NEMF, NIN, NIPAL3, NOP16, NOP56, NOS1AP, NQO1, NR2C1, NR2F6, NSMCE2, NSUN2, NT5E, NTNG2, NUMBL, NUP107, NUP205, NUP210, NUP37, NUP58, NXPH3, OAS3, ODF2, OGDH, OGN, OLFML3, OLIG2, OMA1, ORC2, OSTM1, OVOL1, P4HB, PABPC1, PAFAH2, PAK2, PARN, PARP11, PARP16, PARP9, PAWR, PAXX, PBLD, PBX3, PCDH1, PCDHGA4, PCMTD1, PCNA, PDLIM7, PDPK1, PELP1, PENK, PGAP2, PGBD5, PGGT1B, PHF8, PIGH, PIK3C2A, PIK3R1, PIK3R4, PIP4P1, PKN2, PLIN3, PNPO, POLG, POLR2B, POLR2L, PPA2, PPARGC1B, PPM1B, PPP1R13B, PPP1R13L, PPP1R1B, PPP4R3B, PPP6R2, PRELID3A, PRELP, PRPF3, PRRC2C, PSMB4, PSMB6, PSMC3IP, PTBP3, PTPN2, PTPN21, PTPN5, PUM3, PUS10, PUS7, R3HDM2, RAB11FIP4, RAB1A, RAB2B, RAB3GAP1, RAB40B, RAPGEF5, RARS1, RASGRF1, RASSF3, RBM33, RBM39, RBM5, RC3H1, RC3H2, RCBTB1, RCOR3, RGS14, RGS17, RGS6, RGS9, RHBDD1, RHBDD2, RHEB, RHPN2, RICTOR, RINT1, RNASE4, RNF10, RNF169, ROBO3, RORB, RPAP2, RPS6KL1, RRAGC, RUFY1, SAAL1, SAMHD1, SAP30, SAT1, SCAF11, SCAF4, SCAMP1, SCCPDH, SCMH1, SCN3B, SCUBE2, SEC23IP, SEL1L, SELENOF, SENP1, SETD9, SF1, SFXN1, SGK2, SHANK2, SHISA7, SHLD1, SIGIRR, SLC15A3, SLC17A7, SLC19A3, SLC1A5, SLC23A2, SLC25A11, SLC25A20, SLC25A33, SLC26A6, SLC49A4, SLC4A7, SLC5A11, SOS2, SP4, SPA17, SPAG1, SPATA1, SPIDR, SPMIP4, SPOP, SRBD1, SRSF11, ST8SIA5, STAM, STAT3, STK10, STK38L, STRADB, STX16, STX17, SUPT20H, SUSD5, SYCE1, SYCP1, SYNE3, TAB1, TAB2, TAF10, TAF15, TANK, TAPBPL, TAPT1, TASOR2, TATDN1, TBC1D12, TBC1D23, TBC1D32, TBCA, TBK1, TDRD3, TGDS, THADA, THBS3, THOC1, TIAL1, TM7SF3, TMED5, TMEM120A, TMEM131, TMEM161A, TMEM170B, TMEM255A, TMEM255B, TMEM39A, TMEM68, TNFRSF11B, TNK1, TNKS2, TNPO2, TOP1, TPK1, TPR, TRAF5, TRAPPC13, TRIM37, TRIP4, TRMT11, TRPC4AP, TSLIG1, TTC13, TTC14, TTYH2, TUT7, TWSG1, TXLNG, TXNL1, TXNL4A, TYMP, UBE2Q2, UBE3B, UBE3D, UBL5, UBR4, UCK2, UEVLD, UIMC1, URM1, USP13, USP15, USP37, USP40, USP48, UTP20, VARS2, VAT1L, VCL, VEZF1, VEZT, VMO1, VPS13D, VPS18, VPS51, VSIG10, VSIG8, VWA5A, VXN, WAC, WAPL, WARS2, WBP1L, WDFY4, WDR11, WDR44, WDR45B, WNT2B, WWC2, XRN2, YAF2, YEATS2, ZC3H11A, ZC3H12C, ZC3H4, ZC4H2, ZCCHC17, ZCCHC4, ZFP37, ZFYVE16, ZNF207, ZNF214, ZNF250, ZNF274, ZNF282, ZNF326, ZNF333, ZNF346, ZNF451, ZNF454, ZNF503, ZNF564, ZNF567, ZNF568, ZNF624, ZNF667, ZNF718, ZNF823, ZNF862, ZRANB1, ZRANB2, ZSWIM5, ZSWIM8, ZUP1, ZZEF1

Column: 41467_2022_33140_MOESM5_ESM.xlsx-322320_3_data_set_6842449_rh6lh-OPC_PG_m5
Caption: segregation, we identified pathways that are differentially weighted in each microglia subtype using gene module**2**  Supplementary Data 2
Genes (640): AASS, ABCB4, ABCD3, ABHD2, ABLIM1, ACO1, ADAM23, ADCY8, ADGRB3, ADGRL3, AFF1, AGPS, AK5, AKAP6, AKT3, ALCAM, ALG13, ALKBH2, AMOTL2, ANK2, ANK3, ANKRD13A, ANKRD17, ANKRD28, ANO3, ANO4, ANOS1, ANTXR2, ARHGAP12, ARHGAP15, ARHGAP18, ARHGAP24, ARHGAP32, ARHGAP33, ARHGAP42, ARHGEF26, ARID2, ARL15, ARMH4, ARPP21, ARRDC4, ARSJ, ARX, ASAP1, ASAP3, ASIC4, ASTN1, ASTN2, ASXL3, ATF7IP, ATG5, ATXN1, ATXN7L1, AUH, BAALC, BAMBI, BAZ2B, BCAS3, BCL2, BCL6, BCR, BRINP3, BRWD3, BUB1B, C1QTNF6, C2CD5, C2orf76, C3orf70, CA10, CACNA1D, CACNA2D1, CACNB2, CADM1, CADPS, CALCRL, CALML4, CAMK4, CARF, CASK, CASP3, CATSPERT, CBLN2, CCBE1, CCDC175, CCDC50, CCDC91, CCSER1, CCT6B, CDC14A, CDCA7L, CDH10, CDH18, CDH19, CDH2, CDH20, CDH6, CDIN1, CDK14, CDK6, CEP152, CERS6, CFAP61, CHL1, CHST9, CILK1, CIP2A, CLASP1, CLASP2, CLRN1, CLYBL, CMSS1, CMYA5, CNBD2, CNTLN, CNTN1, CNTN3, CNTN4, CNTN5, CNTN6, CNTNAP2, CNTRL, COBL, COBLL1, COL11A1, COL4A4, COLQ, COMMD10, CORO2B, CPLANE1, CPM, CRADD, CREB3L2, CSF1, CSMD1, CSMD3, CSRNP3, CTHRC1, CTNNA2, CTNND2, CWC25, CWC27, CXADR, CYP2J2, CYP39A1, CYP4V2, CYP7B1, DAB1, DACH1, DBX2, DCC, DCDC1, DCLK2, DCUN1D2, DDX60L, DENND2C, DGKB, DGKG, DHRSX, DIAPH2, DIPK1A, DLG2, DMD, DNER, DOCK10, DOCK9, DOK6, DPYD, DROSHA, DSCAM, DZIP3, EDA, EFNA5, ELAPOR2, ELAVL4, ELP4, ENPEP, ENPP2, EPB41L4B, EPC2, EPHA6, EPHB1, EPS8, ERCC6L2, ERICH3, ETV1, EYA1, EYA2, EYA3, FAM13A, FAM149A, FAM184B, FANCF, FARS2, FAXDC2, FBN1, FBXL7, FCHSD2, FEM1C, FGF10, FGF13, FGF14, FHIP1A, FIGN, FIP1L1, FMN1, FOXJ3, FRA10AC1, FRAS1, FREM1, FRMPD4, FRY, FSIP2, FTO, GABRA2, GABRB1, GALNT13, GALNT3, GALNT7, GALNTL6, GAS2, GCFC2, GFRA1, GHR, GIT2, GLCCI1, GNG2, GOLIM4, GPC5, GPC6, GPCPD1, GPM6A, GPR137C, GPR158, GPRC6A, GRAMD2B, GRIA1, GRIA3, GRIA4, GRID2, GRIK1, GRM5, GRM8, GSTCD, HCN1, HDAC9, HELZ, HERC6, HMCN1, HMGXB3, HTR7, IFIH1, IGDCC4, IKZF2, IL1RAPL1, ILDR2, IMMP2L, INIP, INPP4B, INVS, ITFG2, ITGA1, ITGA9, ITK, JADE3, JAK2, JARID2, JPH3, KANSL1L, KCNAB1, KCND2, KCNH1, KCNH5, KCNH7, KCNJ3, KCNK1, KCNT2, KCTD16, KCTD18, KDM6A, KHDRBS2, KHDRBS3, KIAA1217, KIAA1328, KIF2A, KLF12, KLHL3, KLHL32, KLHL4, KLHL7, KLKB1, KSR2, LAMA4, LAMA5, LDAH, LDB2, LGR5, LHCGR, LIN52, LIN7A, LMO3, LNPEP, LNX1, LONRF3, LPIN2, LPP, LRBA, LRCH1, LRCH2, LRFN5, LRIT3, LRP1B, LRRC66, LRRC7, LRRC8D, LRRTM3, LRRTM4, LTBP1, LUZP2, MACROD2, MAGI2, MAPK10, MB21D2, MBTD1, MDFIC, MED13L, MEGF10, MEIS1, MERTK, METTL25, MID1, MIPOL1, MITF, MKLN1, MLLT3, MOK, MPP7, MPPED2, MSANTD2, MSH4, MTMR7, MYEF2, MYO10, MYO19, MYO3A, NAALAD2, NADK2, NALCN, NALF1, NAV3, NCALD, NCAM2, NCKAP5, NCOA4, NEBL, NEDD4, NEDD4L, NELL1, NEO1, NETO1, NFATC2, NFE2L3, NFIA, NFIB, NHS, NHSL1, NKAIN2, NLGN1, NMI, NMRK1, NOVA1, NR2E1, NR3C2, NRCAM, NREP, NRG1, NRP2, NRXN1, NRXN3, NT5DC1, NTM, NTNG1, NTRK2, NUP42, NUP93, NXPH2, ODF2L, OLFM3, OPCML, OSBPL8, OTOGL, OXR1, P3H2, PAK3, PAK5, PALLD, PALMD, PAMR1, PARP8, PARVA, PBX1, PCDH15, PCDH17, PCDH19, PCDH9, PCGF5, PCMTD2, PCSK5, PCYT1B, PDE3A, PDE4D, PDE4DIP, PDE7B, PDGFD, PDLIM5, PDPN, PDSS2, PDZRN4, PECAM1, PELI1, PEX5L, PFKFB2, PHKA1, PID1, PKD2, PLAAT1, PLCB1, PLCB4, PLCL2, PLEKHA5, PLEKHM3, PLPP4, PLPPR1, PLPPR5, PLSCR1, PLXDC2, PODN, POLR1B, PPARGC1A, PPFIBP2, PPP1R10, PPP1R42, PPP1R9A, PPP4R4, PRELID2, PREX2, PRKD1, PRKG1, PRKN, PROS1, PRRG4, PSD2, PTCHD4, PTK2, PTPN14, PTPRK, PTPRQ, PTPRZ1, PXK, QTMAN, RAB27A, RAB28, RAB3C, RAD21L1, RAD9B, RALGAPA2, RALYL, RAPGEF4, RASGRF2, RASSF8, RB1CC1, RBBP6, RBBP7, RBM26, RBPJL, REPS2, RFTN2, RIMS1, RLBP1, RNF130, RNF150, ROBO1, ROBO2, ROCK2, RPS6KA3, RPS6KA5, RPS6KA6, RSU1, RUNDC3B, RUNX1T1, RXFP2, RYR2, SACM1L, SAMD13, SAMD5, SASH1, SCFD2, SDCCAG8, SEL1L3, SEMA3E, SESN1, SGCZ, SGK3, SH3D19, SH3RF1, SIPA1L1, SLAIN1, SLC12A6, SLC16A7, SLC1A3, SLC22A15, SLC22A3, SLC25A21, SLC25A27, SLC2A13, SLC30A7, SLC35F1, SLC35F3, SLC35F4, SLC4A10, SLC4A8, SLC8A1, SLC9A9, SMAD1, SMAD9, SMARCAD1, SNCA, SNX25, SORBS1, SORBS2, SORCS3, SOX5, SPATA6, SPHKAP, SPON1, SPP1, SPTSSA, SRGAP1, SRRM4, ST6GAL2, ST7, ST8SIA1, ST8SIA4, STAMBPL1, STARD13, STK3, STXBP4, SULF1, SUPT3H, SVIL, SWAP70, SYT14, SYT16, TACR3, TAFA1, TAFA2, TAOK3, TASOR, TBC1D1, TBC1D19, TBC1D30, TBC1D4, TBCEL, TBL1XR1, TCF4, TDRD6, TDRD7, TENM1, TENM2, TENM3, TENT2, TGFA, THRB, THSD7A, TIPARP, TJP1, TLCD4, TLE4, TMEFF2, TMEM161B, TMEM63C, TMX1, TMX3, TNFSF13B, TNIK, TNK2, TOX, TOX3, TP63, TPP2, TRAM2, TRAPPC6B, TRDMT1, TRHDE, TRIM9, TRPC1, TRPS1, TSHZ2, TTC12, TTC28, TXNRD3, UBE2V1, UBIAD1, UBL3, UBXN2B, UNC5C, UNC5D, UNC80, USP25, VCAN, VEGFC, VPS37B, WDFY2, WDPCP, XK, XPR1, XRCC4, YTHDC2, ZBTB20, ZC3H7A, ZFAND4, ZFHX4, ZFPM2, ZFX, ZMAT1, ZMYM4, ZNF155, ZNF385D, ZNF462, ZNF507, ZNF521, ZNF532, ZNF546, ZNF585B, ZNF608, ZNF618, ZNF655, ZNF879, ZSCAN10, ZSWIM6, ZXDC

Column: 41467_2022_33140_MOESM5_ESM.xlsx-322320_3_data_set_6842449_rh6lh-OPC_PG_m6
Caption: segregation, we identified pathways that are differentially weighted in each microglia subtype using gene module**2**  Supplementary Data 2
Genes (506): AASDH, ABCA2, ABCC6, ABCC8, ABRACL, ACADS, ACOT13, ACSL5, ACSS1, ACTR1B, ACVR2B, ADAR, ADCY3, ADGRA3, ADIPOR1, AIF1L, AKIP1, AKTIP, ALDH6A1, ALG5, ANGPT4, ANKMY2, ANKRD16, ANKRD39, ANXA6, AP3S1, ARAP3, ARFGAP3, ARHGAP39, ARHGEF1, ARL13A, ARL6IP1, ARSA, ART3, ASB16, ASPHD1, ATAD1, ATG101, ATG7, ATP6V0B, B4GALT4, BAK1, BCAP29, BCAS4, BEND6, BMAL2, BNC1, BOLA1, BORCS5, BRCA1, BUD13, C12orf76, C18orf54, C1QA, C6orf15, CA12, CA7, CALB2, CARD10, CAVIN1, CAVIN3, CCDC124, CCDC66, CCDC80, CCM2, CCT4, CDC16, CDK5RAP3, CDKN2C, CDSN, CEP128, CHAC1, CHCHD6, CHMP2A, CHPT1, CHRNE, CLPP, CNNM1, COG3, COL13A1, COL4A5, COL5A2, COPG1, COQ4, COX7A1, CPLX1, CREG1, CSDE1, CSRNP2, CST6, CTNND1, CYB5R1, CYBRD1, CYS1, CYTH1, DBT, DDI2, DDIT4, DDX41, DENND10, DENR, DIDO1, DIS3L, DISP3, DLG4, DMAP1, DNAAF10, DPCD, DPM3, DRAP1, DUSP10, DUSP14, DYNC2I1, DYNC2I2, EAF1, EBF4, EIF3G, ELF3, EMC9, EMP3, ENTREP3, EPHA2, ERGIC2, ERLEC1, F10, FABP5, FADS2, FADS3, FAM162A, FAM53C, FAM91A1, FASTKD1, FBLN2, FBLN7, FBXL14, FBXO16, FBXO25, FGD6, FIBP, FKBP14, FLI1, FLOT1, FOXK2, FPGS, FRMPD1, FRZB, G3BP2, GALNT1, GALNT16, GATA6, GATAD2B, GCC2, GDA, GFPT1, GIGYF1, GLB1, GLDC, GLI1, GLI3, GML, GNGT2, GOLGA4, GPR139, GPS2, GPX3, GSAP, GSTK1, GYG2, HACL2, HAS2, HDAC11, HMOX1, HNRNPM, HOXC4, HPSE2, HSD17B4, HSDL2, ID3, IFITM10, IFT54, IFT74, IGFALS, IL1RAPL2, IMPACT, INTS6, INTS9, IP6K1, IP6K2, IPO13, IPO9, IQSEC2, ISM1, ITIH6, JOSD1, KCNN2, KCNQ2, KIAA0513, KLF3, KLHL12, KLHL42, KTN1, L3MBTL3, LAMB4, LAMTOR2, LATS1, LCA5L, LEMD2, LMAN2, LMTK3, LPL, LRRK2, LSM5, LXN, LY6E, LYRM2, LYSET, M6PR, MANSC1, MAP1LC3A, MAPK14, MBIP, MBLAC1, MCCC2, MCOLN1, MED29, MEDAG, METTL14, MIS18BP1, MLC1, MOB4, MORF4L1, MRC2, MROH1, MRPL11, MRPL18, MRPL21, MRPL41, MRPL52, MRPL55, MRPS31, MRPS34, MSRB2, MTCH2, MTFR1L, MTFR2, MTIF3, MTM1, MTMR1, MYO1C, MYOC, MYOCD, NAA10, NAA50, NCKAP5L, NCOA5, NDC1, NDFIP1, NDST3, NDUFA2, NDUFA9, NDUFAF5, NDUFV1, NEB, NECAB3, NEURL1, NFE2L1, NFU1, NOLC1, NPW, NR1H4, NR4A1, NSMCE4A, NT5C, NT5DC3, NUDT14, NUDT16, NUDT18, NUP35, NUP85, NXPE3, OAZ1, OBSL1, OFD1, OSBPL5, P2RY13, PA2G4, PAAF1, PACC1, PACS1, PANX1, PAPSS1, PBDC1, PCED1A, PDK4, PDPR, PDXDC1, PEBP4, PER2, PEX3, PGBDF, PGD, PGM3, PIGL, PIK3C2B, PIK3CD, PIM1, PKIG, PLA2G7, PLGRKT, PNPLA8, POLR2I, POLR3C, PPIG, PPIL2, PPIL4, PPP1R37, PPP1R3F, PPWD1, PRDX1, PREPL, PRKRA, PRMT9, PRR14L, PSMA7, PSMB10, PSMC5, PTP4A1, PUF60, PUS3, PXMP2, RAB21, RAB27B, RAB33A, RAB7A, RABEPK, RAC1, RALBP1, RANBP17, RANBP3, RARG, RARRES2, RBL1, RBM10, RCC2, RFC3, RGMA, RHOB, RHOBTB3, RILPL1, RIPK2, RMDN2, RMDN3, RNF168, RNF175, RNF214, RNF217, RPA1, RPGRIP1, RPIA, RRBP1, RSPH9, RSPRY1, RUVBL2, S100A16, S100PBP, SAC3D1, SAMD8, SCG3, SCLT1, SCNN1B, SDCBP, SDF2, SEC23B, SEC61G, SEC63, SELENOH, SERPIND1, SFTPC, SH2D1B, SH3TC2, SIRPA, SLBP, SLC16A9, SLC25A29, SLC25A37, SLC29A1, SLC32A1, SLC35D1, SLC35H1, SLC39A3, SLC6A11, SLX4IP, SMAP1, SMARCB1, SMDT1, SMURF2, SNTA1, SNW1, SPMIP7, SPNS1, SPOPL, SPSB2, SREK1IP1, SRP54, SRP72, SSB, SSPN, SSR4, ST14, ST3GAL3, STAMBP, STAT5A, STAU1, STK38, STOML3, SUFU, SUN1, SUSD4, SV2B, SYNGR1, TADA3, TBCB, TEAD3, TECPR1, TECR, TEKT4, TET3, TFG, TGFB1, THSD8, THUMPD1, TIMM23, TLN1, TLR1, TMC1, TMCC3, TMED3, TMEM176A, TMEM205, TMEM231, TMEM258, TMEM45A, TMEM59, TMEM70, TMEM9, TMPRSS3, TNFRSF10B, TNS2, TPM4, TSEN54, TSPAN33, TSPOAP1, TUBGCP3, TUBGCP5, TUFM, TULP1, TVP23C, TWF2, TYROBP, UBAP1L, UBXN1, UBXN4, UFL1, UPF2, UPF3A, UQCC5, URGCP, USP20, USP36, USP8, VASH1, VIM, VSIG4, WBP4, WDFY1, WDR25, WDR45, WDR73, WIPI1, WIPI2, WNK1, WNK3, WWC3, XPNPEP3, XPOT, XTBD1, XYLB, ZBTB24, ZCWPW1, ZMYM1, ZNF16, ZNF25, ZNF280C, ZNF362, ZNF385B, ZNF423, ZNF461, ZNF622, ZNF681, ZNF746, ZNF800, ZNF821, ZNHIT2, ZPBP, ZSCAN18, ZWILCH

Column: 41467_2022_33140_MOESM5_ESM.xlsx-322320_3_data_set_6842449_rh6lh-OPC_PG_m7
Caption: segregation, we identified pathways that are differentially weighted in each microglia subtype using gene module**2**  Supplementary Data 2
Genes (526): AAK1, ABCA1, ACAP2, ACBD6, ACTR3, ACVR1, AFG2A, AGFG1, AGL, AGPAT5, AKAP9, ALG6, ALMS1, AMMECR1, ANAPC10, ANKIB1, ANKRD10, ANO5, ANTXR1, AP3B1, AP4E1, APBA1, APC, ARAP2, ARB2A, ARFGEF1, ARHGAP10, ARHGEF12, ARID1B, ARL5B, ASCC3, ASPH, ASXL1, ATAD2B, ATE1, ATF2, ATG10, ATG2B, ATG4C, ATM, ATP11B, ATP13A3, ATP2C1, ATP7A, ATP8A1, ATP9B, ATR, AUTS2, BACH2, BBS2, BBS4, BBS9, BCKDHB, BCLAF1, BDP1, BIRC6, BLTP1, BLTP3B, BMP2, BRAF, BRD10, BRD7, BRWD1, C12orf75, C1GALT1, CAMK2D, CAPN7, CAPRIN1, CAPRIN2, CASD1, CASP8AP2, CATSPERE, CAV1, CBLB, CCDC6, CDYL, CENPC, CEP120, CEP135, CEP170, CEP350, CEP85L, CHCHD3, CHD1, CHMP3, CLIP4, CMC1, CNKSR2, CNOT2, CNOT4, CNOT6L, COG5, COG6, COP1, COX10, CPEB2, CPNE3, CPSF6, CROT, CRPPA, CSNK1G3, CSNK2A2, CTSH, CUL3, CYB5R4, CYLD, DAAM1, DCAF5, DCAF6, DCUN1D4, DDHD1, DDX10, DEF8, DENND1A, DENND1B, DENND6A, DGKH, DHX15, DHX36, DHX57, DMTF1, DMXL2, DNAJC13, DOCK4, DST, DTWD2, DYM, DYRK1A, DZIP1, ECPAS, EEA1, EHBP1, ELMO1, ELP3, EP300, EPHA5, EPM2A, ERC2, EWSR1, EXOC2, EXOC4, EXOC5, EXOC6B, EXT2, FAM114A2, FAM135A, FAM168A, FAM171B, FAM76B, FANCA, FASLG, FBXL13, FBXL17, FBXW11, FBXW4, FER, FKTN, FLVCR1, FNDC3A, FUBP1, FUT8, FXR1, GAB1, GALC, GAREM1, GDAP2, GIGYF2, GLIPR1L2, GLMN, GLRB, GLS, GLT1D1, GNAQ, GOLPH3, GPATCH2, GPBP1, GPBP1L1, GRIK2, GSTA4, GTF2E1, GTF2E2, HACE1, HAUS6, HBP1, HCFC2, HEATR5A, HEATR5B, HECTD1, HERC1, HIVEP1, HMBOX1, HNRNPC, HNRNPLL, HNRNPR, HNRNPU, HSD17B7, HYCC1, IFNLR1, IGF1, ING3, INTS6L, IPO8, IREB2, ITGAM, KANSL1, KANSL3, KCMF1, KCTD3, KDM1A, KDM4A, KDM4C, KDM5B, KIF7, KLF7, KLHL2, KPNA3, KPNA5, L2HGDH, LBR, LCLAT1, LEMD3, LMBRD1, LMO1, LRP12, LRPPRC, LRRC34, LRRC40, MALT1, MAP2, MAP2K5, MAP3K2, MAP3K7, MAPK8, MAPK9, MARK1, MBD2, MBD5, MBNL1, MBNL2, MCM7, MCU, MCUB, MDM4, MED13, METTL15, METTL4, MICU3, MINDY3, MIOS, MKNK1, MLH1, MNS1, MPDZ, MRPL3, MRPS27, MRPS30, MSH3, MSRA, MTR, MTREX, MYCBP2, MYO5C, MYO7A, MYO9A, MYSM1, NAALADL2, NAP1L1, NBEA, NCOA1, NCOA2, NDUFAF2, NDUFS4, NEK1, NF1, NGLY1, NIPAL2, NIPBL, NKX2-2, NME7, NNT, NOL4, NR3C1, NSUN6, NUBPL, NUDCD1, NUMB, OGA, OGFR, OGT, OPA1, ORC5, OXCT1, PAN3, PAPOLA, PAPOLG, PCCB, PCDH10, PCDHAC2, PCNX1, PCNX2, PDCD6IP, PDE3B, PDE7A, PDHX, PER1, PGAP1, PHC3, PHF10, PHF14, PHF20, PHF20L1, PHF21A, PHF3, PHIP, PIAS1, PIAS2, PICALM, PIGN, PIK3CA, PIKFYVE, PIP4P2, PLPP1, PLPPR4, POP7, POT1, POU2F1, PPFIA1, PPFIA2, PPHLN1, PPIP5K1, PPIP5K2, PPM1A, PPP1R12A, PPP2R5E, PPP3R1, PPP4R3A, PPP6R3, PRDM5, PRKAA1, PRKAA2, PRMT3, PRPF39, PRPF40A, PRTG, PSME4, PTAR1, PTBP2, PTCH1, PTEN, PUM2, PURG, QSER1, RAB11FIP2, RABGAP1, RAD51B, RAF1, RALGAPA1, RALGAPB, RAPGEF2, RARB, RCAN2, REEP3, REL, RELCH, REPS1, RESF1, RETN, RFX4, RFX7, RGS22, RGS7BP, RIC8B, RIF1, RNF125, RNF145, RNF180, RNF24, RNGTT, RNLS, ROCK1, RPRD1A, RPS6KB1, RTTN, RUFY3, RYK, SAMTOR, SANBR, SAP130, SBF2, SCAF8, SCAPER, SCFD1, SDAD1, SDSL, SEC22A, SEC24D, SEC31B, SECISBP2L, SENP7, SERP2, SETD1B, SETX, SGPL1, SHPRH, SIAH1, SKIC3, SLAIN2, SLC16A10, SLC25A12, SLC30A9, SLC35E3, SLC38A2, SLC44A1, SLC44A5, SMARCA2, SMCHD1, SMG7, SNCAIP, SNX13, SNX24, SOBP, SPAG9, SPAST, SPG11, SPRED1, SREK1, SRSF6, STARD7, STAT1, STRBP, STRN3, STT3B, STX18, STXBP3, STXBP5, SUCLG2, SUCO, SYNRG, SYT9, TAF2, TANC2, TAP1, TBC1D5, TBCK, TCEA3, TCERG1, TDP1, TENT4A, TET2, TEX9, TIA1, TM9SF2, TM9SF3, TMEM131L, TMEM135, TMEM245, TMEM260, TMEM65, TMEM87A, TMEM87B, TMTC3, TMX4, TNKS, TNPO1, TNRC6A, TP53BP2, TRAK2, TRAPPC11, TRAPPC8, TRIM33, TRIP11, TRIP12, TRMT13, TRPM7, TRRAP, TSC1, TSC22D2, TSLIG3B, TSR1, TTC17, TTC33, TTLL7, TXNDC16, UBA6, UBAC2, UBE2D4, UBE2E3, UBE2K, UBLCP1, UBR3, UBR5, UGGT1, UGGT2, UMAD1, UNC79, USP47, VPS13C, VPS41, VPS50, VPS54, VPS8, VTI1A, VWA8, WASHC4, WDFY3, WDR17, WDR7, WDR70, XPO4, XPO6, XRN1, YLPM1, ZC2HC1A, ZC3H13, ZC3H8, ZCCHC7, ZDHHC17, ZDHHC2, ZFAND3, ZFP28, ZMYM2, ZNF148, ZNF197, ZNF292, ZNF407, ZNF644

Column: 41467_2022_33140_MOESM5_ESM.xlsx-322320_3_data_set_6842449_rh6lh-OPC_PG_m8
Caption: segregation, we identified pathways that are differentially weighted in each microglia subtype using gene module**2**  Supplementary Data 2
Genes (354): A1CF, AASDHPPT, AATF, ACTA2, ADAM18, ADAM2, ADAMTSL3, ADCY5, ADGRG3, AGBL3, ALDH7A1, ALOX12, ANGPT2, ANGPTL3, ANKRD31, APAF1, APPL2, AQP11, ARG2, ARMC8, ASB1, ATP9A, BAG3, BAZ1A, BBOF1, BCCIP, BDH2, BICC1, BRD1, BSDC1, BTBD18, BTN2A2, C11orf65, C12orf57, C18orf63, CALB1, CARNMT1, CBX5, CC2D2A, CCAR2, CCDC152, CCDC180, CCDC88A, CCNC, CD200R1L, CD5, CDC23, CDK12, CEACAM20, CEACAM8, CENPE, CEP250, CEP295, CEP57L1, CEP63, CERS5, CHRDL2, CHRFAM7A, CKMT2, CLCC1, CLDN2, CNGB3, COL19A1, COL4A3, COL6A6, COLGALT1, COPB2, COPS3, COPS4, COX15, CPB2, CPT2, CREBBP, CSAD, CSE1L, CTBS, CTNNA1, CTNNA3, CUL2, CYP3A4, DCP2, DDHD2, DEK, DHRS7B, DHX32, DNAJC11, DNAJC2, DNM1L, DPYSL4, DRC3, DUSP16, DYDC1, DYNC1LI2, E2F5, EIF2AK4, EIF4ENIF1, ENO4, ENTPD1, ERI3, ERO1B, ERP44, ESR2, ESYT2, ETFBKMT, EVA1C, EXOC7, EXOSC2, FAAH2, FABP2, FAM13C, FAM149B1, FAM186B, FAM216A, FBXO41, FBXW8, FCRLB, FGD5, FGF1, FILIP1, FILIP1L, FIRRM, FMO5, FSD2, GAS2L2, GDPD2, GEMIN2, GGT7, GKAP1, GLIPR1, GLIPR1L1, GLS2, GNPTG, GOLGA1, GP2, GPR149, GPR155, GPR87, GRM6, H2AC20, HADHB, HEATR3, HIP1R, HLTF, HM13, HMGCL, HMGCS1, HNRNPA3, HNRNPH3, HRG, HSD11B1, HTR2B, HTR3B, IGF2BP3, IHO1, IKZF3, ILK, IMMP1L, ING4, INO80C, INO80D, INSYN2A, IPO11, IQCK, IRF2, ITGA11, ITIH2, ITPR3, JKAMP, KCNJ13, KCNQ1, KDELR3, KHDRBS1, KIAA1191, KIAA1671, KIN, KLF13, KLHDC2, KLK4, KNG1, KRT12, KRT23, LACTB, LAPTM5, LIMK2, LIPA, LMTK1, LOXL2, LPCAT1, LPO, LRP2BP, LRRC19, LRRC39, LRRC9, LRRD1, LRTM1, LUC7L3, MACROD1, MAGI3, MAP3K5, MBOAT2, MCMDC2, METTL21A, MFSD6, MIS12, MKRN2OS, MPHOSPH8, MPRIP, MRPL19, MRPS23, MRPS35, MTMR8, MYBPC1, MYH14, MYH6, MYO16, MYOM1, MYOZ2, NAA20, NAPB, NCOA3, NDRG2, NDST4, NDUFS2, NEMP2, NIPAL1, NKIRAS1, NLRP1, NME5, NME9, NPLOC4, NRBP1, NSUN4, NSUN7, OTC, PAPPA, PARD6G, PDE6C, PEX13, PIGF, PJVK, PKD2L2, PLCG1, PLS1, PMCH, PNN, POLG2, POLH, PON1, PP2D1, PPP1R3E, PPP2R3A, PPP2R3C, PPP4R1, PRC1, PRKCSH, PRKD2, PRKD3, PRSS48, PTHLH, PTPDC1, RAB3GAP2, RAB43, RANBP3L, RAPH1, RARRES1, RASA1, RB1, RBBP8, RCC1L, REEP5, RETREG3, RIGI, RNF121, RNF146, RNPC3, RP9, RPRD2, RTCA, RUNX2, RWDD1, SAMD14, SART3, SAV1, SCEL, SCUBE3, SEC14L4, SEMA3A, SERPING1, SH2D4A, SHOC1, SLC11A2, SLC16A4, SLC22A4, SLC25A31, SLC28A2, SLC29A4, SLC41A2, SLC9A2, SLC9B1, SNAP29, SNTG1, SNX29, SOS1, SPAG16, SPATA9, SPTLC3, SRRM2, SRSF12, STMP1, STPG2, SUGCT, SYCP2, TAF1D, TBC1D9B, TEX10, TFEC, TIMP4, TM4SF20, TMED8, TMEM184C, TMLHE, TMPO, TOM1L1, TOP6BL, TRAF3IP2, TRIM42, TRNT1, TRPC5, TTC23, TTC4, TUT4, TXLNA, TYW5, UBE2R2, USP49, VEPH1, VPS13A, WASF3, WWP1, XPC, XRCC3, YWHAE, ZCWPW2, ZDHHC15, ZDHHC5, ZFC3H1, ZFP82, ZFYVE1, ZNF235, ZNF569, ZNF629, ZNF7, ZNF77, ZSCAN30
